Paper: PMC10961335
Source: Rummagene, which extracts columns of genes from supplementary tables. Genes are given as human symbols even where the study used another organism, and not in the table's order.

Column: fimmu-15-1358219.nxml-Table_1-Species
Genes (13): STAT2 IFIH1 TBK1 TICAM1 IKBKG RIGI MAVS IRF3 TRAF3 STING1 IRF7 STAT1 EIF2AK2
